Source: Rummagene, which extracts columns of genes from supplementary tables. Genes are given as human symbols even where the study used another organism, and not in the table's order.

Genes (18): MMP2, MMP10, ELANE, CTSL, CTSS, CTSV, CTSK, CELA1, CTSG, MMP12, MMP3, CTSB, CTSF, MMP13, MMP7, MMP14, PRTN3, MMP9
Column: ijms-23-01559.nxml--Gene_Name
Caption: **Table 1**  Peptidases acting on tropoelastin (TE)/insoluble elastin (ELN) and/or on fibrillin (FBN) and their major endogenous inhibitorsCysteine-endopeptidasesCTSBCTSFCTSKCTSLCTSSCTSVMetallo-endopeptidasesMMEL-1MMP-2MMP-3MMP-7MMP-9MMP-10MMP-12MMP-13MMP-14Serine-endopeptidasesCELA1CTSGELANEPRTN3

Paper: PMC8835950
